Paper: PMC10867321
Source: Rummagene, which extracts columns of genes from supplementary tables. Genes are given as human symbols even where the study used another organism, and not in the table's order.

Column: fphar-15-1295134.nxml-TABLE_1-Gene
Genes (6): TP53, CFH, SETX, ZNF638, LRP1B, RB1
